Gene lists read by software from the paper's tables and supplementary files (Rummagene). Names were converted to human gene symbols, whatever the organism studied; row order is not kept.

Genes (8): ANP32B, TRIM14, MBIP, HEMGN, NANS, FOXE1, NRG1, TRMO
Column: 41598_2021_88253_MOESM1_ESM.docx-0-Gene
Caption: SNP-level analysis, 258 SNPs reached the standard genome-wide significance P-value threshold of 5 × **1**  Supplementary Information

Genes (7): ANP32B, NRG1, NANS, MBIP, TRMO, HEMGN, FOXE1
Column: 41598_2021_Article_88253.nxml--Gene
Caption: According to GENCODE release **2**  Genes associated with DTC risk, SNPs and eQTL within or in the vicinity of these genes, and effect of eQTL on the expression of genes in cisDIRC3NRG1FOXE1TRMOHEMGNANP32BNANSMBIP

Paper: PMC8076215
